Gene lists read by software from the paper's tables and supplementary files (Rummagene). Names were converted to human gene symbols, whatever the organism studied; row order is not kept.

Genes (17): ACSS3, ANKRD50, ARHGAP21, CDADC1, CFAP97, DOCK4, EMC10, FANCB, LCP1, MLH1, MRPS34, MYH11, POLK, PRPF8, RTN4, SLC38A3, ZSWIM9
Column: biomedicines-10-00184.nxml--Protein
Caption: there were 21 proteins being present exclusively in only one of the two groups (**Table 3**)  Proteins being exclusively present in one of the two groupsKIF28PMRPS34PRPF8MYH11MLH1ARHGAP21EMC10ZSWIM9FANCBCDADC1ACSS3IGHV3-66IGLV5-39LCP1DOCK4SLC38A3RTN4CFAP97POLKANKRD50

Paper: PMC8773719
